Paper: PMC5920567
Gene lists read by software from the paper's tables and supplementary files (Rummagene). Names were converted to human gene symbols, whatever the organism studied; row order is not kept.

Column: v1.xml-Table_2-Gene
Genes (13): BRCA2, RAD51D, RAD51C, PALB2, PTEN, BRIP1, ATM, TP53, BRCA1, CDH1, STK11, NF1, NBN
